Gene lists read by software from the paper's tables and supplementary files (Rummagene). Names were converted to human gene symbols, whatever the organism studied; row order is not kept.

Genes (5): IFNA1, CCL2, IL1B, IL6, IL10
Column: 41467_2023_44559_MOESM3_ESM.xlsx-Figure_4I-adipose; 41467_2023_44559_MOESM3_ESM.xlsx-Sfigure_3E-liver; 41467_2023_44559_MOESM3_ESM.xlsx-SFigure4G-Liver; 41467_2023_44559_MOESM3_ESM.xlsx-Sfigure_4K-adipose
Caption: Source Data

Paper: PMC10762002
